Paper: PMC9741984
Source: Rummagene, which extracts columns of genes from supplementary tables. Genes are given as human symbols even where the study used another organism, and not in the table's order.

Column: CAM4-11-4688-s003.xlsx-GO_Annotation-MyList
Caption: data linked with this paper have been uploaded as “Supplementary Table S1”, “Supplementary Table **S2**  Table S2  Click here for additional data file
Genes (160): TBCA PORCN SCO1 CST7 GRAMD4 KRT8 RRAGA MYLK C1orf198 KRT19 NME3 NFKB2 MED25 ARHGAP21 MTERF3 TMEM131 PIAS2 PROCR ZNF761 HPSE TGFBR3 GNA12 MIMS2 MDK ST3GAL4 ZNF608 GPX4 CADM4 ZNF217 LITAF GALM VIL1 ENTPD2 PCDHA9 PHLDA2 CHMP4B TNRC18 UGCG PIGK CD81 MERTK SLC67A1 SLC7A11 S100P MOCS3 ARHGEF5 DBNL CSF1 TBP KRT18 DDX19B MRPL44 CORO2A COX6C INTS14 GOLGA1 BAIAP2 REV1 ASB8 RUSF1 PRDM15 H1-3 APOA1 ZBTB25 ATP11A TMOD1 C1orf226 ARAF ATP13A2 HNRNPUL1 H2AX NPTXR ERCC3 RASSF9 AP3S1 SHROOM1 PLEKHA3 MAST4 JAK2 ATF3 VPS33B SLC7A1 TCEAL5 F3 FUT6 GPR180 USP20 H1-0 SIGMAR1 NAA10 PPP6R2 H3-3A NOL9 TMLHE PLEKHH3 PNO1 NMNAT3 PDXK VPS25 CTBS PICK1 STMN1 SEPTIN3 MORC4 ANKRD50 NDUFA8 ACTR5 TUSC2 TMEM205 DEPDC1B IFT22 MON2 TECR MGST1 NFATC2IP HACD1 PFN2 PLXNA2 KRT12 LEF1 COL14A1 GPRC5A MMAA GCH1 ETV6 NDUFS1 NUDC ZC2HC1A ELF2 UBE2C ATG4B MEA1 UQCC3 TRIM29 PAPSS1 CDKN2AIP C18orf21 GAB1 PTBP1 ZRANB3 UAP1L1 LIN54 FAM185A SLC25A24 SHANK2 LRRIQ1 MRPL51 NPC2 SYNE2 RHOF DNAJA1 NUCLEOLIN CCDC71 DERL1 NUDCD3 ARFGEF1 PSMB3 ALG12 VMA21 SLC25A6

Column: CAM4-11-4688-s001.xlsx-ACGs-KEGG_REGULATION_OF_ACTIN_CYTOSKELETON
Caption: 2.2 embedded into Proteome Discoverer 1.4 software for identification and quantitation analysis (Supplementary Table **S2**)  Table S1  Click here for additional data file
Genes (212): WASF2 GSN PIK3R5 VAV2 APC2 ITGAM ITGAD PIK3CB FGF9 RDX FGD1 FGF18 PIK3CD PIP4K2C PFN3 GNA12 ITGAX ITGA4 ITGB8 CHRM3 BRK1 FGF11 ARPC1B FGF6 MAPK1 DOCK1 PIP5K1A MAPK3 MYLK IQGAP1 LIMK2 FGFR4 INS PIP5K1C VAV1 BDKRB1 INSRR FGF10 MYH10 ARHGEF1 RAC3 FGF7 SOS2 ITGB3 EGF MYL2 ARAF PAK1 KRAS WASF1 FGF16 FGF19 FGF23 ITGA2 CHRM5 CFL1 F2R GNA13 ARHGEF7 NRAS MYL12A ARHGEF4 ITGA9 EZR MSN PDGFRB TMSB4X ITGB1 FGF22 CHRM4 MYL7 ROCK1 MYL10 RAF1 PAK6 PIK3R2 ITGAE SCIN ITGA7 MYLK3 PDGFC F2 GIT1 CRKL GNG12 LIMK1 WAS FGF1 PPP1CC ARPC3 CHRM2 MYL9 ITGB7 CD14 BCAR1 SLC9A1 FGD3 BRAF PDGFD FGF21 PXN FGF3 RHOA PFN2 FGF4 FGF2 TIAM2 FGF5 PIK3R1 PIK3R3 FGF8 CFL2 VCL FGF12 ARPC4 PTK2 DIAPH1 ABI2 MYL11 PPP1CA ARPC5L ITGB5 CRK IQGAP2 MOS PIP4K2B PAK5 TMSB4Y MYL12B ACTB CHRM1 MAP2K2 ENAH WASL ITGAL PDGFRA PFN1 FGF14 ITGA2B ARHGAP35 SOS1 ITGB6 ITGA8 SSH2 FGFR2 PIP4K2A VAV3 FN1 CYFIP1 ACTN3 RRAS NCKAP1L PAK2 PPP1CB FGFR1 PDGFA IQGAP3 ARHGEF6 NCKAP1 ITGA5 RRAS2 PFN4 ITGA6 PAK3 ACTN2 PDGFB DIAPH2 MYL5 ITGAV ROCK2 RAC2 MYLK2 FGF17 PIK3CG ARPC2 FGF20 CSK ACTN1 PIP5K1B HRAS FGFR3 MYH14 CDC42 MRAS FGF13 ACTG1 PIKFYVE PPP1R12A DIAPH3 BAIAP2 SSH3 PIK3CA ITGA10 ARPC5 ARHGEF12 ITGA3 BDKRB2 APC ITGB4 SSH1 ITGB2 CYFIP2 ARPC1A ITGA11 RAC1 EGFR ACTN4 PAK4 TIAM1 MAP2K1 MYH9 ITGA1

Column: CAM4-11-4688-s001.xlsx-result_of_Univariate_Cox-Tag
Caption: 2.2 embedded into Proteome Discoverer 1.4 software for identification and quantitation analysis (Supplementary Table **S2**)  Table S1  Click here for additional data file
Genes (210): PIP5K1A F2 PAK6 MYLK2 SSH1 MRAS ITGB5 SLC9A1 MYH9 CD14 CRK CHRM1 EZR MYH10 ITGA4 PAK1 ABI2 IQGAP1 PFN3 BAIAP2 ITGAV ITGA3 FGF1 PIK3R1 MAP2K2 BDKRB2 FGD1 PAK3 FGF23 APC2 ARPC3 PIP5K1B TIAM1 CHRM5 CSK PFN4 RAF1 RRAS EGFR FGF10 ITGB2 ARPC5 DIAPH2 BRAF PIK3CD PIK3R2 FGF17 FGF18 NCKAP1L RAC3 ITGA2 PIK3CA VAV1 MYLK3 EGF PDGFC LIMK1 ROCK2 SSH2 CYFIP1 ITGAD WASF1 ARHGEF6 MAPK1 MYH14 PPP1CA MYL5 PIK3CB CYFIP2 MYL10 ACTN4 PIP4K2A FGF8 ITGB3 WASF2 VAV3 ITGB7 GNA12 CHRM3 DIAPH3 ITGB6 PPP1CB PAK2 ITGA8 ITGB8 INSRR GNG12 PAK4 TMSB4X IQGAP2 GIT1 WAS ARHGEF7 DOCK1 ARPC1A PIP4K2C DIAPH1 ACTG1 ARPC4 FGF5 KRAS FGF11 MYL9 APC FGFR4 NRAS PPP1R12A ITGA10 CRKL ACTN1 BCAR1 FGF21 PDGFB CHRM2 LIMK2 NCKAP1 ITGB1 FGFR3 PIK3R3 PPP1CC PDGFRA SOS1 BDKRB1 ITGA2B MYL12A BRK1 PXN VCL ITGAL PDGFD PIK3CG MYL2 VAV2 ITGAE ITGA11 FGF14 ACTN3 ITGB4 FN1 PTK2 ROCK1 ARHGEF4 FGF16 ARHGAP35 ITGAM RRAS2 WASL SCIN ITGA9 PFN1 MYLK PIP4K2B CHRM4 TIAM2 CFL2 F2R MSN PIP5K1C FGF4 ARPC2 MAP2K1 ITGA5 ACTB FGFR1 ARHGEF12 ARHGEF1 GSN FGF22 GNA13 ARAF IQGAP3 PDGFRB MYL12B FGFR2 TMSB4Y FGF12 FGD3 SOS2 PFN2 SSH3 ACTN2 ARPC1B ITGA7 RHOA INS FGF6 FGF20 MYL11 RAC1 FGF2 CFL1 ENAH HRAS FGF9 MYL7 FGF3 RAC2 PIKFYVE FGF13 PIK3R5 ARPC5L CDC42 FGF19 MAPK3 FGF7 RDX ITGA6 PDGFA ITGAX ITGA1

Column: CAM4-11-4688-s001.xlsx-result_of_multivariate_Cox-Tag
Caption: 2.2 embedded into Proteome Discoverer 1.4 software for identification and quantitation analysis (Supplementary Table **S2**)  Table S1  Click here for additional data file
Genes (15): MYL9 ACTB ITGA5 ITGA7 PDGFRA ARPC1B PFN2 PIP5K1C DIAPH3 GNG12 ITGA10 TMSB4X EGF LIMK1 BCAR1
